Paper: PMC11472029
Gene lists read by software from the paper's tables and supplementary files (Rummagene). Names were converted to human gene symbols, whatever the organism studied; row order is not kept.

Column: JCMM-28-e70119-s001.docx-1-Primers
Genes (5): FANCD2, GAPDH, GJA1, GPX4, MUC1

Column: JCMM-28-e70119-s001.docx-2-id; JCMM-28-e70119-s001.docx-3-id
Genes (9): DUOX1, FANCD2, GJA1, MUC1, PDK4, PTGS2, RRM2, SLC39A14, SNCA
